Paper: PMC8699821
Gene lists read by software from the paper's tables and supplementary files (Rummagene). Names were converted to human gene symbols, whatever the organism studied; row order is not kept.

Column: biomolecules-11-01916.nxml--Gene
Caption: determined as 2−ΔΔCt. The genes of interest and the primers used are presented in **Table 1**  Primer sequences used for the genes of interest in real-time PCRHAS2RHAS3e-cadherinsnail2/slugMT1-MMPMMP2GAPDHMMP9CD44
Genes (7): HAS3 MMP14 GAPDH MMP9 HAS2 MMP2 CD44
